Gene lists read by software from the paper's tables and supplementary files (Rummagene). Names were converted to human gene symbols, whatever the organism studied; row order is not kept.

Genes (5): AQP1, DAP, HR, SGSM3, TPR
Column: fphys-07-00235.nxml--Unnamed_0
Caption: Figure **3**  Intra-subject reproducibility in response to LBNPSAPDAPMAPHRSVCOTPR

Paper: PMC4913112
